Paper: PMC7506142
Gene lists read by software from the paper's tables and supplementary files (Rummagene). Names were converted to human gene symbols, whatever the organism studied; row order is not kept.

Column: fgene-11-515094.nxml--RBP_name
Caption: binding site. The complete list of such data is shown in Supplementary Table S5. **Table 3**  List of RBP-RBP pairs that have the highest number of overlapping and neighboring binding sitesHNRNPCTARDBP (TDP-43)ELAVL1 (HuR)ZC3H7BCPSF7MOV10LIN28B
Genes (11): ATXN2, CPSF7, CSTF2T, DDX3X, FIP1L1, HNRNPC, LIN28B, MOV10, NUDT21, UPF1, ZC3H7B

Column: fgene-11-515094.nxml--Gene_name
Genes (18): AGO2, CBX5, CDK6, DNAJC5, FOXK1, G3BP1, HAPSTR1, HNRNPA2B1, LENG8, MAFG, MAZ, NUCKS1, NUFIP2, PANK3, PDXK, SCD, SRSF1, ZNF207

Column: fgene-11-515094.nxml--RBP_1
Genes (5): CPSF7, HNRNPC, LIN28B, MOV10, ZC3H7B
